Gene lists read by software from the paper's tables and supplementary files (Rummagene). Names were converted to human gene symbols, whatever the organism studied; row order is not kept.

Genes (25): APP, CASP3, MMP2, TERT, PRKCA, ACE, SLC2A1, BCL2L1, PIK3CA, MAPK14, CTSB, CTSS, AR, MAPK8, MMP9, AGTR1, SCARB1, CAPN1, CTSL, TNFRSF1A, BCL2A1, BCL2, ADAM17, ABL1, TRPC6
Column: 12672_2025_Article_3543.nxml-Table_2-Gene

Genes (10): CTSS, MMP9, C2, BCL2L1, C4A, C3, APP, CASP3, C5, BCL2
Column: 12672_2025_Article_3543.nxml-Table_3-Gene

Genes (14): ABL1, MMP2, AR, SLC2A1, AGTR1, TERT, ACE, MAPK14, MAPK8, BCL2, CASP3, BCL2L1, MMP9, MEN1
Column: 12672_2025_3543_MOESM1_ESM.docx-1-PIK3CA

Genes (14): APP, TNFRSF1A, TRPC6, ADAM17, BAD, CCR1, IDO1, SLC2A2, MAP3K8, CTSK, CTSB, PRKCA, PRKCD, MMP7
Column: 12672_2025_3543_MOESM1_ESM.docx-1-MCL1

Genes (14): ELANE, PTPN1, FKBP1A, PTGES, SLC2A3, P2RX7, ALOX15, TRPV4, CMA1, CTSL, VCP, BCL2A1, PTPN2, SCARB1
Column: 12672_2025_3543_MOESM1_ESM.docx-1-KCNN4

Genes (14): ADORA1, PDE4A, TACR3, GPBAR1, CTSS, BCL2L2, ADORA2A, PTGER1, NMBR, PABPC1, RORC, TSPO, MAPK11, TRPV1
Column: 12672_2025_3543_MOESM1_ESM.docx-1-CAPN1

Genes (14): PTAFR, SCN10A, PREP, MTNR1B, PTGFR, ADORA2B, TRPC3, PDE4B, SCN2A, PTGDR2, PDE5A, CRHR1, KCNA5, CTSV
Column: 12672_2025_3543_MOESM1_ESM.docx-1-GRM5

Genes (6): TDO2, SLC6A9, PDE10A, TRPA1, MTNR1A, CPB1
Column: 12672_2025_3543_MOESM1_ESM.docx-1-GRM4

Genes (6): MMP9, BCL2L1, APP, CTSS, BCL2, CASP3
Column: 12672_2025_3543_MOESM1_ESM.docx-5-Gene_symbol

Paper: PMC12514089
